Paper: PMC5004188
Gene lists read by software from the paper's tables and supplementary files (Rummagene). Names were converted to human gene symbols, whatever the organism studied; row order is not kept.

Column: srep32232.nxml--miRNA
Caption: the miR-195-5p/DLL1/Notch signaling pathway, miR-148a/TEK/PI3K-Akt signaling pathway, miR-195-5p/BDNF/MAPK signaling pathway, and miR-145/CCND2/JAK-STAT signaling pathway (**Table 1**)  Dysregulated miRNAs, genes and targeted pathways in MDSTEKHHEXEFNA1BDNFCAMK2DMAML1CALM1
Genes (14): ITGA9, TNF, THBS1, EDNRB, MEIS1, DLL1, TNFRSF1B, CDC25B, KIT, HMGA2, MRAS, SLC8A1, KLF3, ACSL1

Column: srep32232.nxml--Gene_symbol
Genes (7): HHEX, TEK, CALM1, CAMK2D, BDNF, MAML1, EFNA1
